Paper: PMC11617457
Source: Rummagene, which extracts columns of genes from supplementary tables. Genes are given as human symbols even where the study used another organism, and not in the table's order.

Column: main.nxml-Table_1-Gene_RNA
Genes (7): AANAT CCDC3 CYP19A1 GAPDH PRSS35 TFPI2 XBP1
